Paper: PMC4070909
Source: Rummagene, which extracts columns of genes from supplementary tables. Genes are given as human symbols even where the study used another organism, and not in the table's order.

Column: pone.0099716.s001.docx-2-Table_S3_All_CpG_loci_within_the_19_genes_significantly_associated_with_IUS_exposure_in_CAMP_asthmatics_N_527_1; pone.0099716.s001.docx-3-Table_S4_All_CpG_loci_within_the_19_genes_significantly_associated_with_IUS_exposure_in_ABRIDGE_subjects_N_526
Caption: and Mexico City Childhood Asthma Study (MCCAS). Descriptions of these cohorts are provided in **File S1**  The Asthma BRIDGE Consortium Authorship list. (DOCX)  Click here for additional data file
Genes (18): BACH1, BAZ1A, C11orf52, CALD1, CDH10, CRYGN, ENPEP, FRMD4A, FST, PCDH15, PPEF2, RFXANK, SMPD3, TMEM38B, TRPM3, XPNPEP1, ZDHHC5, ZNF280B
